Gene lists read by software from the paper's tables and supplementary files (Rummagene). Names were converted to human gene symbols, whatever the organism studied; row order is not kept.

Genes (10): ATP8B1, BMI1, FOXD4L1, GALR1, MEIS1, MIA3, PCDHAC2, PGK2, SH3BP4, TUBB6
Column: 40164_2022_339_MOESM1_ESM.xlsx-Table_S6-Unnamed_1
Caption: Additional file 1: Supplementary Table 1-7: Supplementary Table 1. Characteristics of methylation and gene expression data sets used in this study. Supplementary Table 2. Numbers of differentially methylated CpG sites identified in pediatric cancers. Supplementary Table 3. The list of SDMCs. Supplementary Table 4. Differentially methylated SDMCs in adult cancers. Supplementary Table 5. Co-location and enrichment of SDMCs in Genomic features. Supplementary Table 6. Associations between SDMCs and gene transcription. Supplementary Table 7. Pathway enrichment analysis of SDMCs

Paper: PMC9644499
